Source: Rummagene, which extracts columns of genes from supplementary tables. Genes are given as human symbols even where the study used another organism, and not in the table's order.

Genes (6): COL3A1, GAPDH, RPLP0, MMP7, COL1A1, PTGS2
Column: GRP2020-8460508.nxml--Target
Caption: (PCR) containing 1x QuantiTect SYBR Green Master Mix and 100 nM of each primer (**Table 1**)  Overview over primer sequences for mRNA analyses by RT-qPCRRPLP0GAPDHGLP-2RKi67IGF-1COL1A1COL3A1COX-1COX-2MMP-7

Paper: PMC7568816
